Paper: PMC9314187
Gene lists read by software from the paper's tables and supplementary files (Rummagene). Names were converted to human gene symbols, whatever the organism studied; row order is not kept.

Column: SCI2022-9376338.nxml--RNA_template
Caption: IL-6, IL-8, MCP-1, TNF-α, IL-10, MMP-1, MMP-10, ADAMTS-4, ADAMTS-5, MMP-13, COX-2, INOS, and VEGF (**Table 1**)  List of primers used in real-time PCRGAPDHIL-1βIL-6IL-8MCP-1TNF-αMMP-1MMP-10ADAMTS4ADAMTS5MMP-13COX-2INOSIL-10VEGF
Genes (11): ADAMTS4, ADAMTS5, CCL2, GAPDH, IL10, IL1B, IL6, MMP10, MMP13, PTGS2, VEGFA
